Paper: PMC10134306
Source: Rummagene, which extracts columns of genes from supplementary tables. Genes are given as human symbols even where the study used another organism, and not in the table's order.

Column: CAM4-12-8476-s004.xlsx-Sheet1-Supplementary_Table_S2_Variants_in_the_original_tumor_and_organoid
Caption: intermediate long insertions/deletions in the original tumor and the established SCCC organoid, respectively (Table **S2**)  Table S2  Click here for additional data file
Genes (32): ACSM5, AHNAK, ATP2B3, CKM, CNOT1, DGKD, DLGAP2, ELMO3, EPHA2, F8, FCGBP, INTS6, KRAS, MAP2K3, MBD6, MNT, MYO9B, MYPOP, OPLAH, PARVA, PRKG1, PRR12, RESF1, SEC61B, SHF, SIX2, SON, TSPYL2, VWF, XIRP2, ZNF559-ZNF177, ZNF98
